Paper: PMC12210553
Gene lists read by software from the paper's tables and supplementary files (Rummagene). Names were converted to human gene symbols, whatever the organism studied; row order is not kept.

Column: v1.xml-Table_4-Target
Genes (5): CD28, IL10, IL18, IL1B, IL6
